Paper: PMC9516004
Gene lists read by software from the paper's tables and supplementary files (Rummagene). Names were converted to human gene symbols, whatever the organism studied; row order is not kept.

Column: fvets-09-974698.nxml--Unnamed_0
Caption: **Table 8**  Comparison of relative cytokine gene expression in the intestine and spleen of Prohemistomum vivax-experimentally infected pigeonsIFN-γTGF-β3IL-1IL-2IL-4IL-5IL-6IL-10IL-12IL-15IL-18
Genes (8): IL2 IL4 IL18 IL5 IL1B IL15 IL6 IL10
